Gene lists read by software from the paper's tables and supplementary files (Rummagene). Names were converted to human gene symbols, whatever the organism studied; row order is not kept.

Genes (5): CARS1 CAT CBS DAO SQOR
Column: bsr-42-bsr20221006.nxml--Enzyme_involved_in_RSS_synthesis

Paper: PMC9484011
